Paper: PMC8038711
Gene lists read by software from the paper's tables and supplementary files (Rummagene). Names were converted to human gene symbols, whatever the organism studied; row order is not kept.

Column: sensors-21-02562.nxml--Sample; sensors-21-02562.nxml--Dataset
Caption: in samples A to E are provided in Table 5, Table 6, Table 7, **Table 8**  The choice of best hyperparameter for dataset Dk ValueD1D2D3D4D5D6D7D8D9D10
Genes (6): DIO2, UBA7, CENPX, ACKR2, MAB21L3, DIO3
